Gene lists read by software from the paper's tables and supplementary files (Rummagene). Names were converted to human gene symbols, whatever the organism studied; row order is not kept.

Genes (554): CIB3 IREB2 ZNHIT2 SPOPL FHIP1A MRPS33 MICAL2 PAWR ANKRD50 SCUBE3 TPBG RAPGEF3 YWHAZ NUP42 CD180 IRF2BP2 KCTD3 PRSS16 SIM1 AP3S2 MYOF NR2F2 CYP24A1 NAV2 PANK3 ZFHX3 ZNF281 KLF6 IL1R1 PKIB SH2D4B TOP6BL SOX13 PXDC1 SLC7A5 DST RIPK4 MRTFB MAFK GABRG2 LAMB1 TXNRD1 SUSD6 DPP4 ARID4B PLEKHM3 SMIM30 TJP1 PODXL NHLRC1 TM4SF18 SULF2 MET MYO5C EPS15 TSKU AHNAK GALNT17 C17orf58 EDARADD FAM174B YPEL2 UBE2G2 PTRH2 ARL4A TANC1 DIP2B CLEC3A VPS37C CBR4 C3orf49 B3GNT5 ABCA12 MEGF9 MED13L MMP16 SPIRE2 IGSF3 TMEM150C ABLIM3 WDR75 TSHZ2 TMEM45B GPD2 AXDND1 TFAP2C RNF145 EYA2 NT5C2 COL5A2 TM4SF1 DUSP4 PPM1D RPLP1 COL12A1 SPDEF SPTBN1 VEZF1 RNF43 AMIGO2 FBXO32 SLC16A5 RPS3 NR5A2 ATP9A MAP3K20 RGS18 DSP ZNF507 FIGN KCNC2 TACR2 HILPDA CD101 NRP1 CD36 DNMBP BMP5 CAPZA2 TMCC1 HES1 MACF1 UCP3 OSGIN2 SPINK14 MESP2 BRIP1 C14orf132 SIL1 RDX RMND1 DAAM1 FGFR1OP2 ST7L ATOSA FOXA1 GNA13 TCF7L2 LMNTD1 GBE1 ELF1 BTD ZNF217 TOB1 KYNU FAM241A GPATCH2 ZBTB43 FXYD6 MB21D2 EIF3E NOL10 H2BC14 CCN4 RHOH AMOTL1 IQCJ ESR1 ITGB5 N4BP3 ATP6V1D NFIB ITPR2 ZMYND11 RHAG RGS22 HERC4 GJA1 PDE4D NMD3 NIN GREB1 NVL CTNNA1 BAG3 ARID5B FAM217B CYRIB WWOX CASQ2 IER3 EVL PRICKLE2 BORCS5 EPB41L2 CEP15 PLD5 RPRM LEO1 SALL4 NRIP1 SP3 MPZL3 SPARCL1 MECOM ZBBX H4C7 TRPS1 USP40 RHPN2 TLE1 CNNM2 GSTP1 BCAS3 TGIF1 ARRDC2 FAXDC2 KIF13B SLITRK6 TRIQK AUTS2 NCOA3 TBC1D9 ADGRG6 TEX14 TAF13 MALSU1 FBP1 TRIM37 DESI2 HAS2 EEIG2 SGMS1 DAPL1 CP BBS10 CDK6 SPTSSB WDR20 SLC2A10 RAB3D ABLIM1 GFRA1 ZNF598 CD55 DSTN GALM CNBD1 AHCYL1 ZDHHC7 NUDT7 IRF2BPL PRG4 IER5 GRHL2 PKP4 RHOB PTPN1 CDH18 RNF32 DTNBP1 NRCAM ZMYND8 TNS3 PBX1 BMPR1B BFSP2 FRK WASHC5 COX6C GRAMD1A PTP4A2 APMAP PPM1K ABCG8 CAPN2 PTPRG PTGFRN NACA2 KCND3 INPP4B TSC22D2 EHF PGS1 EGLN3 TLE4 ABHD2 SIPA1L2 NECAB1 ARSG RNF213 ACKR3 TTC6 TRAPPC9 RAB27B ATXN7 ERRFI1 TSC22D3 VIRMA NRSN1 THEM4 SLC39A6 TFF1 SACK1B ADAMTSL3 TGOLN2 CEMIP LRTM2 ELAPOR1 THAP5 HIVEP3 PIEZO1 MAPKAP1 BANK1 GPD1L CREB3L1 APOLD1 B3GNT6 PTP4A1 GSE1 DOK5 SLC38A1 SEMA3E BCAS1 EFNA5 RAP2C SPAM1 ELF3 PRKCE PREX1 GRAMD2B PPP1R1C ARHGAP12 ZNRF1 VPS13B REL SLC4A10 ATAD2 THADA HMGCS2 PBOV1 ACSL3 TNFRSF11B METTL14 PKIA EXT1 GIN1 KCNJ3 MAPK8IP3 ZHX2 TNRC18 MAL2 KPNB1 C1orf21 VAV3 PPFIA2 PIP4K2A LSM3 HJV FOXJ3 DMRTA1 SLC26A7 TMSB4X C6orf141 RAB4A STARD13 HMGN4 RIOX2 CUX1 ADIPOR2 HEY2 FAM47E UBR5 SLC25A25 CD9 TRIT1 FOS SRPK2 APBB2 CCDC47 NHEJ1 KLHL1 CBX8 BCCIP EEIG1 CYP27C1 KCMF1 CUEDC1 STAT4 ATG5 PRR15L PRRT3 SYDE2 ANKRD35 MLPH CCND1 EIF4B EPB41L5 KCNH8 SLC13A1 GALNT3 AP2S1 TSG101 ASCL4 SIDT1 HEG1 SNX16 AKAP6 FOXP1 SPRED2 ME3 VXN H2BC12 CRISPLD2 ATXN1 THUMPD3 MPHOSPH6 STUM LAMB4 BCL9L LARP1 ANKRD46 PEDS1-UBE2V1 ERH POLD4 CDH1 LYZL1 USP32 PARD3 SFMBT2 ZSWIM2 JUP CITED2 HBP1 CAB39 SOCS2 PRLR TFPI DOP1B SSPN NDUFAF6 OPHN1 KL MCF2L OSBPL1A EMP2 RAB11A GATA3 B4GALNT2 BATF EDN1 UBL3 LMX1B H3-3B UVRAG LRATD2 SACK1A CASTOR1 PTPRK CD47 IGFBP5 ABHD11 KRT24 NIBAN2 NF2 DAD1 RHO MALRD1 AFAP1L2 RIN2 SLC5A3 PCMTD1 TMEM135 TLE3 WWC3 SPINT1 DNPEP HMCN1 CTNND2 IRX5 CREBL2 NTN4 KMT2E ROBO1 USP10 PABPC1 RIOK3 MED13 LURAP1L FGFR2 BAHCC1 TMEM94 COL2A1 SNX31 CSDE1 CHKA TMTC2 ZFP36L1 ANKRD30B RND3 SLC22A15 TMEM229A CMTM8 NUDT19 UBA5 GAPVD1 RAD23B MMD LYPD6B DTD2 SPECC1L TBC1D8 BCOR EPHA4 PARD6B CABLES1 SEMA3C VIL1 EBLN1 SYTL2 SH3BP5 CRIM1 MBTPS1 MSI2 SLC1A2 RIPOR3 SOWAHC MMADHC EFNA1 FNDC3B TIAM1 AKAP1 RASSF3 CENPF GTF2IRD1 SPRING1 BMP7 TPD52 NIBAN1 SIRT4 ACP6 MREG TMEM181 TOP1 S100P SNTB1 KAT6B MAP7 AMFR ANO6 TP63 TMPRSS4 UBC DLG2 HOXB1 LGALS8 MED9 AFF3 S100A10 ALPP CALML5 XBP1 KRT39 CACNG4
Column: Table3.XLSX-MCF7-CLOSEST_GENE
Caption: Click here for additional data file

Genes (708): MAL NIPAL2 LOXHD1 C17orf58 RIN2 LIPH ADGRV1 IL1R1 C1orf116 VANGL1 DCAF5 SH2D4B TMPRSS3 HILPDA KRT39 FGF12 FBXL2 CMTM7 ITGB6 SLC26A7 ACP3 TSPAN15 NAALADL2 ZFP36L1 ATP2B4 SBF2 UCP3 CD47 THADA ITGB5 BLTP3B IKZF2 CP KLHL31 TRIQK VEPH1 NSMCE2 SOX2 NPAS3 MEF2C PTPRC LRRTM3 SAXO2 TRPS1 DRAM1 ARHGEF18 TLE1 NUDT4 KRR1 ATP6V0D2 GABRP FBXL3 MIOS ZNF507 VGLL3 SMOC1 DCP2 C18orf63 SPRED2 CD2AP KRT8 EYA2 SSBP2 B3GNT5 ATXN7 PRAG1 CUX1 JARID2 PRDM4 TLE4 FGD2 NRXN3 MALSU1 WDR89 NOM1 DNAH8 ACOT4 CD180 H4C11 CEACAM3 RPLP1 PARD3 KLHL38 CDC20B ANKRD46 CYP24A1 TM4SF1 ACSL3 EEA1 PALLD MMADHC CRB1 SYBU KCND3 EXT1 SH3RF1 CDC14A SPTBN1 RGS8 TMPRSS2 DPY19L1 GALNT17 ALPP B4GALNT2 HIPK2 P2RY1 PTEN USP10 TSPAN13 SPTSSA DUSP4 PHLPP1 LMO7 BRIP1 RGS22 PPFIA2 NR2F2 GSE1 SHH SLC1A2 MN1 ZWINT CSF3R RNF32 HSD17B4 RGS18 ZNRF1 TRIM34 TP63 DSCAML1 GSTP1 TARP MICAL2 NCOA4 MACF1 AUTS2 TMEM212 HAPLN1 NCEH1 LRGUK PRG4 FAM217B ZBTB38 MBOAT1 PTGFRN LAMB1 LRRC9 AHCYL1 MYOF ABCG8 MYLIP ST8SIA4 RND3 RBMS1 SLC9A8 IL12A TIPARP CABLES1 BAHCC1 ABHD17C KCNJ3 RIOK3 PTPN13 EFNA5 ST7L HES1 SLC39A10 CPEB3 COL2A1 NCKAP5 LRRN1 OSGIN2 CDH18 TTC6 SOX13 CD101 ARHGAP12 JMY RERE CBR4 EIF3H SKIL PIAS2 KRT80 RMI2 RAP2B PDE8B PDCD6IP KLLN KRT3 ARFGAP3 HOXB1 EPS15 DCLK2 NXPH1 NR5A2 LAMB4 TPD52 EPAS1 TTC39C VCAN CD55 LDLRAD4 NFIA B3GNT6 KIAA0825 ACKR3 SGMS2 FAM13C NSG2 TRPC7 TLCD5 KIAA0408 RFTN1 SCIN SLC25A36 MGST2 TNFRSF11B SIDT1 CCDC47 BMPR1B USP32 LIMA1 RAPGEF6 TCP11L2 BCL6 ROBO1 WDR72 DNMBP FOS LYPD6B RIPK4 PPP2R2A OSBPL1A RPRM SEMA3E RARB SLC41A2 CPEB4 STK24 MAN1A1 TMTC2 TBC1D8 ATXN7L3B SPINT1 VIT CFAP20DC NEK9 AP1B1 KLF4 PPM1D CD9 NCOA3 SNX27 HIF1A TBC1D10A MAP2 TNIK DNPEP CD160 ELF1 MUCL1 EMC2 MYBPC1 BCCIP INPP4B PIK3CB DAPL1 ERG CHD6 IL15 OLFML3 PAPSS2 AP2S1 DGLUCY SPATS2L RHAG XRCC4 RHOB GNA14 SYDE2 RERG CLEC18B ZBTB10 FAM174B MAPKAP1 CBLB ACTR6 ZDHHC7 STARD13 SHISA2 GHSR PLEKHG7 ETFA GASK1B NFIB ABLIM3 CENPF MMP16 HAS2 OXR1 NTN4 KAT6B MLPH GPI ARHGEF28 SIGLEC15 S100A10 SIL1 SLC60A1 RAD51B MSI2 VPS37C PPFIBP2 TMCC1 PDLIM5 CACNA1D GNAT3 TWF1 BCL9L PAWR BFSP2 GALNT4 EPB41L5 PHLDA1 EMP2 SP3 SLC7A13 STPG1 SPATA13 FNDC3B IER5 BCAS3 CERS6 ABLIM1 ZNF282 LRIG3 IGSF3 SLC9A2 ANKS1B CALML5 C6orf141 UQCR10 TRAK1 ANP32A C1orf21 TNFSF8 CUEDC1 SPOPL HBP1 NIBAN1 AKAP6 MB21D2 SFMBT2 ZBTB7C GCLC GALM NACA2 MAFK INSIG2 PGM2L1 PKP4 WWC1 SLC2A8 MED13L BCAS1 CERK HABP2 PSMC2 LEO1 GCNT2 RNF145 NRP1 MCCC1 NEDD9 KRT37 TAS2R13 SIRT4 SNTB1 DCN ADAM9 OTUD7B DOK5 NCAM2 PPM1A SPINK1 SYTL2 MTUS1 VAV3 KCNC2 MCL1 FOXP1 ESD NRCAM TMEM135 LMNTD1 ONECUT1 RASEF LRCH1 HJV LPIN2 NBN TBC1D9 GMNC KYNU PIK3R1 BMP7 SPINK14 ANO6 PRDM6 MRPL42 RAB36 DLG2 CAB39 DSG1 PDK4 EHF SLC22A15 CRISPLD2 SGMS1 ACP6 FGF1 RAB3D RANBP9 PAM NF2 NHEJ1 FBXO15 GARIN2 ATF1 PTPN4 ANK3 KL PYGL GLI2 CPB2 THAP5 AP4E1 C14orf132 TEX14 DPF3 PTPRG SUSD6 C3orf49 PLEKHM3 ATP6V1D PEX13 PHACTR1 DNAJC5B DAAM1 ZMYND11 RPA3 PHF14 RNF114 AMOTL1 C2orf76 UBE2H WWOX ESR1 SLC26A9 ST6GALNAC1 CYP27C1 ATOSA EEIG1 PDE4D AGR3 CTNND2 JPH2 RFTN2 DPM3 MBTPS1 GAPVD1 MED9 DTD2 GLUD1 HDAC11 CDH1 ECT2 SCAF11 TNS3 ABTB2 RASA2 OSR2 MCFD2 IRF2BPL ATIC DSC1 PLSCR5 PRLR ABCD3 GPD2 AMFR ZFHX3 PBOV1 PPP1R3B BMP5 WEE1 SAYSD1 IL17REL GJA3 KCTD3 AXIN2 ATP8B2 CAPZA2 TAX1BP1 C2CD2 RAB11A TOB1 WASHC3 ATP6V1G1 KREMEN1 COG3 AMIGO2 UBA5 TRIM36 NAV1 MTURN LARGE1 BLZF1 MECOM TGIF1 NOL10 MREG ATP9A FGFR2 SLC38A2 RHOBTB1 PTPRK ZFAT CAV2 HMGCLL1 FIGN ZBBX NIBAN2 MYO5C UBE2E2 GALNT5 ELF3 PRRT3 ERMP1 POP1 PRKCH CCDC59 TRAF3 MYL12A ADGRG6 TJP1 ZMYND8 L3MBTL3 AFF3 EPHA4 PACS1 RAD54B ME3 IGSF5 ESYT2 DTWD1 PLCE1 GSTA3 HMCN1 XBP1 MAML3 UBC FGD3 NUP42 MTERF2 NUDT7 LYZL1 MRPS18A KRT24 GALNT7 MESP2 LYSMD2 ABHD2 DAD1 COPS8 EPHA6 GLDN H1-3 TSKU FOXA1 FTO GPR160 FRAT2 MRPS33 TFAP2C ENPP2 CAST GRAMD2B LSM3 LRATD1 SOWAHC COL5A2 BCKDHB SPTSSB FAM174A FEZ2 HERC4 FAM204A MGAT4A DAPK1 TNFRSF19 DST SPATA31D1 EIF3E PPP2R5E CLDN1 CNNM2 TPBG MPZL3 PHACTR2 PREX1 CREB3L1 LPP DDB2 PFDN4 OR2F1 GIN1 NDRG1 SCNN1B ANKRD30B FERMT2 TFAP2B FRS2 GPR88 HDGFL1 ATP6V1G3 TMEM268 RALBP1 LRFN5 ATXN7L1 STEAP4 SNX31 DIPK2A CXCR4 KIAA1217 BCAS4 ELAPOR1 ATP8B1 SCUBE2 TLE3 PDGFB RFC3 TMEM64 MEGF9 ZHX2 APOLD1 GRHL2 ARID5B GYPC EGLN3 TMEM45B EPB41L4A ATP2C2 DHX15 RIOX2 TBC1D30 PGS1 EDN1 AMN1 GDF15 HMGCS2 ABCA1 CFAP299 SULF2 ARL4A FBP1 KRT19 RAD23B SAE1 PTPN21 CD36 SLC37A3 BANK1 THUMPD3 ZNF608 PRL SLC38A1 FGF7 METTL4 ANGPTL2 CLEC3A UBE2G2 ABAT GATA3 MRPL3 NR3C1 RNF43 SMAD3 PPP1R36 IP6K3 ERO1A SLCO4C1 KIF13B PBX1 SPAM1 ZNF217 GPD1L AXDND1 TMOD3 TSC22D2 MS4A7 LRATD2 CPQ TYW2 PAX9 MYO1B ALCAM
Column: Table3.XLSX-MCF7_TamR-CLOSEST_GENE
Caption: Click here for additional data file

Paper: PMC9530462
